Paper: PMC11374900
Source: Rummagene, which extracts columns of genes from supplementary tables. Genes are given as human symbols even where the study used another organism, and not in the table's order.

Column: 41467_2024_52218_MOESM4_ESM.xlsx-Fig_2e-Fig_2e
Genes (5): FABP4, SORT1, CIDEA, UCP1, PRDM16
